Gene lists read by software from the paper's tables and supplementary files (Rummagene). Names were converted to human gene symbols, whatever the organism studied; row order is not kept.

Genes (60): UNG, CACNB3, NINL, DTL, CADM4, KDM1A, ZNF121, ZNF439, SINHCAF, PAIP1, CTXN1, PAQR4, MCM2, VASH2, IGSF9, SKP2, NWD1, SBK1, ETV6, BCL11A, TRAF4, VANGL2, ZBTB39, NANOS3, TGIF2, IFT172, EHMT2, KIFC1, RASAL1, KIF11, C19orf44, FAM117B, HIP1R, BUB1B, LCLAT1, IL17RB, ZNF3, FRAT2, ZNF20, CENPF, DTNB, SMARCA4, TTK, MYO10, ZNF627, OTX1, ZNF232, GPC2, SOX4, RFC3, CDCA7, ZSWIM4, ZNF74, MSH6, MCM3, SS18L1, NFIX, NONO, ATL2, ARHGEF19
Column: media-2.xlsx-Sheet1-Table_S1_SOX4-SMARCA4_Consensus_Gene_Signature
Caption: SMARCA4 expression then validated in the METABRIC dataset to identify a consensus gene set (**Table S1**)

Genes (252): CASP4, PTPN22, TPP1, PTPRO, CD74, CH25H, FLI1, CD1D, FYB1, CD33, HLX, DOCK10, CYBB, MR1, GAB3, MILR1, SIDT2, GIMAP5, GALM, OSTF1, CCR2, FGR, ALDH3B1, NR3C1, GIMAP8, IL10RA, TGM2, OSCAR, LAIR1, GPR65, SIGLEC7, CSRNP1, FCGR2A, SLC7A7, CCDC69, ST3GAL5, GIMAP4, PLCL2, SLC29A3, PPM1M, PHYKPL, PRDM8, RNASE6, MAN2B2, CPA3, RAB27A, PIK3CG, SH3BGRL3, LRRC25, ITGB2, LAPTM5, TMEM140, TK2, TBXAS1, DOCK8, HAVCR2, LY86, HLA-DPB1, MS4A6A, LILRB2, CCR1, LGMN, TICAM2, SH2B3, CMKLR1, LACTB, VNN2, P2RY12, DOK3, CYTIP, DPEP2, ADRB2, CACNA2D4, TIMD4, CD86, NCF4, CD4, ASGR2, RAC2, PTPRC, TRIM22, EMC7, EPB41L3, SCIMP, GMFG, TMEM150B, HLA-DPA1, MNDA, LY96, TLR4, CHST15, CD28, SLC37A2, WAS, LILRB4, NABP1, LYZ, CRTAP, PLEKHO2, ELL2, CLEC10A, LAT2, ACSM5, GLRX, ITGAX, HLA-DMB, ARHGAP15, PRKCB, FGL2, LST1, ADAP2, C5AR1, C2, GNAI2, LGALS9, CARD16, PTGER2, CD53, MGAT1, ATG7, SQOR, APBB1IP, TYROBP, PLEKHA2, NLRC4, SIGLEC9, CCDC32, INPP5D, MPEG1, DAB2, IL10RB, BTK, HLA-DRA, STING1, LPXN, SRGN, TPK1, VSIG4, TMEM273, CD84, AIF1, CD300LF, TLR8, HCLS1, GPR132, HSD11B1, IGSF6, GRAP, CCNDBP1, CTSL, JAML, STK10, MSR1, CSF1R, DOCK2, EVI2A, CD14, MAF, CASP1, EMP3, SLC9A9, ITGA4, ABI3, CASP7, CTSS, CD209, HLA-DMA, IRF8, C1QA, KIAA0930, SLC38A6, SERPING1, SPI1, HBEGF, CD48, MYO1F, CYTH4, TSC22D3, CD300LB, MPP1, C1orf54, GIMAP6, PECAM1, STAB1, GYPC, SLC15A3, FKBP15, SLA, SIGLEC1, SAMSN1, TIPE2, TMEM106A, CLEC4G, CD163, ARHGAP25, SLAMF8, WIPF1, FGD2, PPARG, PTPRE, LCP2, GM2A, TRPV2, SIGLEC10, C1QC, DHRS9, C1QB, PTGDS, TNFSF8, KLHL6, KCTD12, SLCO2B1, ADA2, CD300C, CD68, PTGER4, CLEC4A, NPL, EMILIN2, RGS18, NLRP3, MFNG, NECAP2, CCL23, PLEK, GNGT2, IFFO1, MS4A4A, MS4A14, SH3KBP1, MS4A7, VSIR, LPAR6, PILRA, C1orf162, LIPA, C3AR1, FCER1G, MRC1, GIMAP7, GPSM3, LILRA2, HLA-E, GIMAP2, VAMP5, CD37, TLR7, EVI2B, ENG, NCKAP1L, FUCA1, HMOX1
Column: media-2.xlsx-Sheet1-Unnamed_2
Caption: SMARCA4 expression then validated in the METABRIC dataset to identify a consensus gene set (**Table S1**)

Genes (603): LTAP1, SYNE4, RASAL2, KRT18, MRPL45, IQCC, YIPF2, RABIF, USP21, DERA, INO80C, ZNF768, VGLL4, TTYH1, ARL8A, RNFT2, UBAP2, TNFAIP1, GSTA4, WDR12, CCT5, SOD1, RAPGEFL1, RTL10, PELP1, ZNF26, EHF, FAM168B, IDI2, ARC, RAD23A, MED26, CHTOP, C19orf44, MIA, ZDHHC6, BTBD3, NT5C3B, RPP21, HSD11B2, ARL6IP1, DTX3, PRELID3B, DYNC2I2, PHLPP1, CCDC169, SLITRK6, POLR3B, CMTM4, RIC8B, TMEM97, DHRS11, IL17RB, PTK7, DDR1, MTA3, ADGRA3, YWHAQ, TCTN1, MTAP, TXNL1, TGM5, RPL31, METTL26, SEH1L, CLK2, FXR2, B4GALT2, CTIF, TUSC1, VWDE, ATL1, SNRPB, SHMT1, LRPPRC, DDX1, NDUFA7, ZDHHC16, ZNF16, FOXO3, EIF4EBP2, RPL17, SERPINB5, MBTD1, SEPHS1, MKS1, CASP6, SMARCD2, MTMR12, HIC2, PPP1R13B, RMND5A, CNPY2, DYNC1I1, STAU2, THUMPD2, FAM53C, MRPS16, ECT2L, PRKCSH, MIEN1, CS, OTUD3, GXYLT1, C6orf141, EFNA4, DUSP14, POLR2I, MINDY4, ZMYND19, RLIG1, LGALS7B, SMIM8, PRPF40B, RPL37, COL9A3, TSTD1, IRX3, CAPS, CLDN8, SNRPE, RPL23, JUP, RIBC2, STX19, MMACHC, GRB7, C17orf100, ZNF697, AQP11, SS18, SRSF3, MAGOHB, CFAP36, SLC25A29, BRWD1, PLAC8L1, VRK1, GPSM1, SLC25A15, DKKL1, PAQR6, HS6ST3, SEC63, TTLL12, SPRTN, RPL18, TMPRSS5, COCH, EPS15L1, EIF3CL, EIF2AK1, GCAT, ERBB2, RAE1, ZNF875, OSGIN2, PRUNE1, ZNF790, SPACA9, ATP6V0A4, C9orf43, KLHDC8A, MSL1, CA13, TMEM209, EFNA5, HMGXB4, IFT81, NME4, MTCL2, ZFR, ELF5, LZTS2, MAMSTR, RNF208, LSR, INHA, DCUN1D2, PPP3CA, KLHDC3, PHF10, RANBP1, NFIB, SLC25A4, NME2, MFAP2, CLPSL1, EFNA3, TMPRSS13, PLPP2, DENR, PRKRA, ZNF77, TRAF4, LARGE2, CASZ1, TPD52L1, DHX57, ACACA, CRB3, LRATD1, COIL, OPCML, ARMC10, MLLT1, FAM184A, MRPS2, SNRPA, PPP1R9A, PPP1CC, BCKDHB, MEGF10, DIPK1B, SOX10, SMIM19, CACNB3, GASK1A, FBXL20, SMIM11, METAP1, LRP6, KANK1, POLDIP2, RPL29, SMPD4, B3GNT4, EIPR1, DDX31, KIF22, HOXC11, MAP2K7, DOK7, SSR2, SPON2, AXDND1, MDFI, FZD3, MCAT, RPS7, OLA1, CELSR2, SRP9, RPL3, ABI2, ZNF485, AKAP8L, RCOR2, LGALSL, PRPF18, GRAMD2B, HACL2, ERBB3, KLRG2, MGST3, NECTIN4, ADO, PPM1E, RBM15B, CCSAP, MLF1, HSP90AA1, FAM222B, MBOAT2, ACBD6, SOCS6, SLC11A2, CFAP20DC, SLC25A21, ALDOB, ZNF569, ACVR1B, SLC39A10, SMPDL3B, ACVR2B, FOLH1, SCAP, SMU1, GRHL2, LAPTM4B, ROPN1B, LAPTM4A, ARK2N, NR4A1, PYGO2, TMC7, PCMT1, PWP1, MYH10, CREB3L4, RYK, METTL2A, CIART, NELFA, DVL3, LYSMD1, PIP5K1A, MIF, NKPD1, RSF1, SMYD1, TMEM256, TXNL4A, RAD54B, DHCR7, MRI1, RTN3, CCNJ, GOT1, ZFP37, PTBP1, PIAS2, SLC4A11, CHERP, MYO19, RAB25, PARN, KCNK1, SLC2A1, SMARCC1, POLR2F, LRRC75B, ZNF286A, NOL10, ZNF133, GLCE, CD320, PODXL2, MTX1, GIT1, NARS1, TMEM59L, RPS16, SMTN, RAB36, POMGNT2, PRDX6, ZC2HC1C, MMAB, RABL2A, BFSP1, HMCES, AREG, CDC73, TET3, SLC37A3, IGSF11, KDM1A, RFXANK, POLD2, TMEM106C, EPCAM, TSACC, ANAPC7, WBP1, PERP, CSTPP1, BMPR1A, TCF7L2, NDUFA12, CGREF1, SINHCAF, SH3YL1, DSP, WDR35, JPT1, POP7, FUT9, NDRG2, MGST1, RPL7A, ACP7, MTURN, RTKN, SERTAD4, NAT14, PHC1, CENPV, ZNF74, SPINT1, EIF3L, GPATCH1, SLC44A2, CNKSR1, RAC3, DHX40, HK2, ADCY10, GTF2F2, PAK4, TMEM120B, TDRD5, VKORC1, COPZ1, HNRNPDL, ATP6V0E2, CBX5, ATF7, CDC42BPG, HLCS, NRF1, SHF, ZNF577, SMAD2, ABL2, CCDC14, CLHC1, PCGF1, CIMIP2C, CSRP2, PIANP, SMARCB1, COX7A2, CAMSAP1, GMEB2, STMN1, LRRC73, MYEF2, KANSL1L, CACYBP, F11R, TROAP, COX6C, MED24, IP6K2, MANSC1, NDUFAF6, HDHD5, CDK4, CDK2, YBX3, NWD1, CCZ1B, DGCR2, MTMR2, TBC1D24, YTHDF2, RPL35A, NT5DC2, ACTR6, SPINT2, NFIX, FURIN, KIT, FAM241B, PLXNB1, DIP2B, SYN2, DYNLL1, ADIPOR1, NCBP2, SNRPG, YOD1, TUG1, CSNK1E, B3GALNT1, UMPS, RPL24, ILF3, PANK1, METAP2, PPIL6, NDUFC2, NHSL1, C1orf116, PIP4K2B, WASL, CCNY, SLC19A2, ROPN1, MAP7, TMEM18, SCNM1, SOSTDC1, MORN4, CYP51A1, AIF1L, C1orf56, SH3RF1, FBLIM1, NOMO3, AS3MT, SDHC, MUC20, TRIM2, STRBP, PPM1G, SETMAR, DTL, ECSIT, MYORG, TRIT1, MRPL9, LLGL2, EEF1G, RCOR3, WDR83OS, TUFT1, ESRP1, AMMECR1L, TMEM254, AGBL5, TMEM237, BCR, LIG3, TMED3, TFAP2A, KRT15, CTBP2, SLC45A3, FA2H, ZNF140, EPHB4, STMP1, GINS2, FZD7, ZNF491, CDS1, PDCD4, MRPL24, CCT2, CRISPLD1, PTMS, USP22, SNRPD1, ENO2, MVK, RNASEH2A, PPDPF, PLD6, BRAP, CHMP4C, SSBP1, WDR5, LYRM4, HOOK1, PLEKHA5, IGSF8, FARSA, UBE2R2, LRRC8E, LRRC1, ZNF610, ZNF138, TLCD1, PRDX2, ZBED4, BNIPL, KRT8, RPS5, SMARCD1, SPATA17, CMAS, TMEM267, MTHFD2L, ATP5PO, NES, ZNF519, NYNRIN, ESRP2, ZNF653, RAB40C, DRG1, TOMM70, ZNF112, RPL35, HAUS1, ZNF260, MRPL48, CEP70, KHDC4, SORT1, ESM1, GPRC5B, YIPF4, EFNA1, EPHX4, SCMH1, TCFL5, GCFC2, MTA1, BAIAP2, PIP4K2C, MARK4, PPP2R1A, BNIP3, RRP12, FBXO22, ERAL1, PFDN2, FBXL2, CSRNP3, CCDC43, TUBB1, CEL, PIGC, C2orf76, MARVELD3, ISOC1, NME1-NME2, DYM, AHCTF1, COXFA4
Column: media-5.xlsx-Sheet2-Table_S4_Summary_of_genes_in_the_SShigh_and_SSlow_basal-like_tumor_groups
Caption: activated at the mRNA level and exhibited decreased methylation in each subgroup (Figure 1B; **Table S4**)

Genes (398): STK4, PTCRA, FGD2, DOK2, SPPL2A, CCRL2, EVL, NR4A3, HLA-DPA1, CD4, ZMYND15, ITGB7, ITGB2, GBP2, PLEK, REC8, L1TD1, GSTM5, CCL3, IL12RB1, TCL1A, CCR1, RAB31, DOK3, RNASEH2B, ALS2CL, VSIR, LCP1, GNGT2, IFITM1, CD44, MEF2C, UBE2L6, CDC25B, OXER1, LCP2, TBX18, APOL1, PRRX1, JPH2, NUGGC, RAPGEF1, ETV7, HPGDS, PARP15, SNX11, CD48, SYS1, GPSM3, BIRC3, IFI35, XAF1, CCL22, IGDCC4, TAPBPL, NBEAL2, CCL17, BTLA, JPH4, TSPAN17, ISCU, ITIH3, HS3ST1, CD5, CD226, CD27, SDC3, TMEM171, IFITM2, RHOG, PJA2, ADAT1, CDO1, PM20D1, BTBD19, STAP1, CLEC2D, POLK, PIK3CG, MT1H, CHIT1, CDX1, MEI1, B2M, RAP1A, CFLAR, DPEP2, TIGIT, MYO15B, NR2E1, MPHOSPH9, SHOX2, CRHBP, CAPZA1, GPR55, CD80, TIFAB, KLF10, FYN, GPR65, LTA, FCAMR, WNT16, F2R, GBP4, IL18RAP, ZNF154, CASS4, CD19, LPAR1, CYBC1, CCDC69, C11orf21, RNF44, CLEC4A, GPR84, RFTN1, POU2AF1, TRIM69, MGAT1, GIMAP6, IKZF2, BCL2A1, TNFSF4, PRF1, HDAC7, PATL2, PTPRC, MOB3A, GNLY, DYNLT5, HTR7, HCLS1, PCDHGB7, IP6K3, LPCAT4, COTL1, ARHGAP25, ZNF208, AGFG2, ALDH1B1, FUT7, PSMB8, PLCB2, BTN3A2, KLHDC7B, RCSD1, SMCO2, HOXD10, C1QC, PSMB9, SOX17, PTPN6, PAX1, MSC, XCL2, MYO1G, CXCL10, FOXF1, APOL3, HLA-DMA, TVP23A, CASP10, RGL4, NCKAP1L, PVRIG, PTGER4, GMFG, ENTPD4, SIM1, RNASE6, CAPN3, TMEM140, FERMT3, ABI3, CXCR2, CARD8, ARHGDIB, PPP1R18, KLF2, IFIT5, SCML4, GRB2, ABHD18, AIF1, ICOS, DCANP1, SLAMF8, ADGRL4, ELF1, INPP5B, TXNDC11, H4C16, KLHL6, CD28, UCP3, GCC2, CD72, NLRC3, CALCOCO2, BIRC2, IGFLR1, ZC3H12A, NRP2, FAM78A, PLAAT2, TESPA1, CSK, SLC2A14, HCST, HLA-G, MKX, TRAF1, AMPD3, CHMP7, FOXO1, PCYT1A, ZC3HAV1, KL, ANXA2R, CCR2, SP5, RIPK3, SNX20, CD8A, RFX5, NCF2, TBX5, ITPRIPL1, STK17A, GLRX, CCR4, MPEG1, CASP1, PCSK1, LIMD2, EVI2A, DNAH1, KLRG1, HHEX, DENND2D, BCL2L1, CDC42, PLA2G15, ITGAL, TRIM61, CEBPE, IL32, SCN1B, IFIT2, TNFRSF13B, KLF13, NR3C1, S100Z, SH2D1B, HLA-F, TNF, FGR, SGIP1, MYCBP2, SIT1, CCL4L2, MAP3K5, HSD17B14, FMNL3, CCL5, IRF1, AJM1, ARHGAP30, TLR1, DOK1, CTSZ, GRAP2, SPNS3, TNIP2, SHROOM1, DZIP3, GASK1B, APOBEC3G, THY1, C2CD2, TBX15, TIPE2, TRAF3IP3, PPP1R9B, CD274, LCK, STAT5A, USP20, EPSTI1, APOBEC3D, H3C10, CXCL9, CD79A, NLRC5, CD69, CMTM1, GRK6, MT1A, TBC1D10C, TXK, SRGN, BCL6B, C1QB, PCDHGA12, BEND4, IFIT3, RNASE2, DLEU7, CD3E, ADORA2A, RGS19, IL2RB, PCDH17, EPS15, RHOH, LOC728743, DUSP10, ALOX5AP, CAP1, NINJ1, FNBP1, APOC2, FCER1G, CLEC14A, NKAPL, RUFY4, LTB, CD34, CD79B, ZBP1, LYL1, TAGAP, PECAM1, TNFSF8, RTP4, GPR171, TAP1, FAT4, SCARF1, IRAK2, TXNDC2, HELZ2, PIGR, BEND6, LAG3, TMC6, CD93, EVI2B, HSF5, CD22, PPP6R1, CXCR6, TWIST1, UBASH3A, PLAC8, KCNJ8, LMO2, LAT, OSM, HLA-B, CXCR5, DGKA, EHD1, LYVE1, NFKBIE, TNFRSF10C, CCR8, APOL4, WDR1, APLNR, CLIC6, MMRN1, SLA2, GDF6, SLC66A1, CCL25, CSF1R, CARD16, GBP3, IFFO1, GRK2, PIK3CD, CCDC152, EDEM1, SCIMP, IFI30, SP140, IFNAR1, CTLA4, VOPP1, SELPLG, IRF5, CCPG1, PTPRCAP, ICAM1, PLAAT4, PAOX
Column: media-5.xlsx-Sheet2-Unnamed_2
Caption: activated at the mRNA level and exhibited decreased methylation in each subgroup (Figure 1B; **Table S4**)

Paper: PMC10515838
